Source: Rummagene, which extracts columns of genes from supplementary tables. Genes are given as human symbols even where the study used another organism, and not in the table's order.

Genes (30): IFNG PECR PRKCZ CXCL11 IFIH1 PPIA GDNF CXCL9 GAPDH EIF2A LMNB1 LMNA ENO1 PLA2R1 AGT AURKA NUCLEOLIN CD36 FLRT2 AGRN ARHGDIB CXCL10 GSTT1 CHAF1B HNRNPK REG3A PRKCH PTPRN TUBA1B TNF
Column: ijms-25-10562.nxml-Table_2-LSAUT_Kit

Paper: PMC11476851
